Paper: PMC5849099
Gene lists read by software from the paper's tables and supplementary files (Rummagene). Names were converted to human gene symbols, whatever the organism studied; row order is not kept.

Column: cix506_suppl_supplementary_table_6_20170516.docx-0-GENE; cix506_suppl_supplementary_table_3_20170516.docx-0-Gene_symbol
Caption: Click here for additional data file
Genes (386): HLA-DPA1 MXRA5 GPC6 PAQR5 KIAA0513 COL5A1 CXCL16 CCR7 RAB37 GTF2IRD1 RAP1GAP2 LILRA2 ZFHX4 CD5 PLCB2 MDK MLXIPL PARP4 TNNI2 SRGAP2 PPM1N LSP1 PSTPIP1 DEF6 RASAL3 MPEG1 DQX1 ATP8B2 TIFAB AGAP3 CPNE7 BATF XAF1 OTUD7A MMP25 NLRC3 GPX3 FAAH KCNJ15 LGI4 UBASH3A TRAF5 ARHGAP30 KIF21B CGNL1 SHC4 C1QTNF6 PITX1 NPAS3 TPD52 TRIM14 HLA-DMA ISLR2 WNT3A SNX20 FANCA ALOX15B FOXP2 RHOBTB1 KCNJ5 PDIA2 CCDC88B DLEC1 SHTN1 XRCC3 SELPLG SYTL1 SLAMF1 LTB APCDD1L KCNA7 WSCD1 PARD6B IL12RB1 GNMT CEBPE NCK2 KCNN2 ADCY7 COTL1 MZB1 ADRB1 HLA-DPB1 CD52 CDX1 RASL10B OSBPL6 ZACN PARVG SLA GALNT6 TACSTD2 RGS9BP ZNF217 IGSF21 KCNG1 CD37 RANBP17 CCL19 TMEM171 TSPAN5 TCEANC ARAP2 CORO1A ADAM8 IGSF22 RNF213 KIF26B PEDS1 HLA-DMB GPR160 PDE9A C2 PYDC1 UMOD PTPRH CHST15 DOK2 WDFY4 IKZF3 LRRC25 NAV1 DCANP1 AIM2 ICAM4 CCDC88C CLDN14 SUSD4 RAB8B PRF1 FASLG SYT7 DENND2D SYPL2 P2RY2 SMOC2 STAT1 FURIN PTPN7 SLITRK4 CD8A SH2D3A TP53INP1 DNALI1 PSD4 ATP8A2 NKG7 MAFB LAMP3 TLCD1 DRD4 C1QTNF1 DAPP1 SLA2 GATA4 TMC8 TIPE2 DNAJB5 NLRP3 RHOH CCDC85C SP140 TNFSF13B IL2RB BMP7 MEX3D KCNN4 LILRB1 TMEM132E GLIS2 GFRA2 HLA-DOB JAML CD247 JSRP1 PTPRCAP FAM78B SLC60A1 CORO2A S1PR4 ATP2A3 PSTPIP2 NIPSNAP3B TBC1D10C SFI1 SLC4A8 CXCR6 ARHGAP45 PAPLN PLAAT4 F2R BHLHE22 FLT3LG GSDMB PRLHR EBI3 CYTH4 TESC SH2D1A AOPEP NACC2 RHEB SORCS1 CD3G RPH3A SPC24 SRRM3 PARP10 TRAF1 SOCS1 CD48 PENK TNFSF14 FBLIM1 LCP1 ADORA3 C16orf54 FOLR2 PRAM1 NCF4 BCAR1 SH3TC1 CD160 PDE4D ZNF831 TTC24 CACNA2D3 IL16 HCST ATXN7L1 TGFBR2 CPXM2 SFMBT2 CFAP69 SLC25A34 ARHGAP4 PPM1M TYROBP SLC7A7 IL17RB APBA2 MYRIP APOBR MYO1F GFI1 CD3D ABCC3 TRPM2 TRPC4 FNDC9 PTDSS1 PPP1CC SLIT2 ASCL2 CD96 RUNX2 RRAD SACK1B CNN1 POU2AF1 AQP10 FCN1 NFATC2 HOOK1 ABLIM2 MYOG PTK6 LAMA4 RYR1 KCNIP4 IL21R SIGLEC1 RHOD ITGB7 SYNGAP1 RMI2 TRIM4 HAAO ITGB2 THY1 C1QTNF7 MT1F MICAL1 WIPF1 PTPRC RAB30 MSX1 APBB1IP RTN4RL1 PRDX6 SEMA4D MAP4K1 GLIS1 TRERF1 SPATA24 CARMIL2 PYGO1 PTPN6 ERI2 MTMR11 NOTCH2 ARHGAP9 TFCP2L1 C1S PDE4DIP GGN NRK PCP4L1 PTPN22 FRZB SCML4 SLFN12L CD74 C1QTNF2 LEF1 CDH9 DENND1C TUSC1 GRIK3 PCYOX1L TRIM66 KCNA4 LARGE1 CLNK MFAP4 WWC1 PCDH20 KLHDC7B PLD4 PLXDC2 ITGAL TLR6 DOK3 RIPOR2 CD300LF CD6 PHF21B VAC14 HLA-F SCG5 ZNF214 IL7 RASEF DNASE1L3 NCR3 DCHS2 GHRL PRSS57 SP140L TTYH1 TRAF3IP3 RPL27A ZMYND15 ANKRD44 SLAMF8 CHDH CACNA1B NUP210 KISS1 DDX31 LRRC4C STAG3 C10orf105 PIP4K2A TRIP13 JAK3 KIAA1217 PKLR ACAP1 FMNL1 TNIP3 ADARB2 ARHGEF16 TNFRSF19 RUNX3 CRYBG2 LAPTM5 NFE2L3 PTPRO UBD TMPRSS3 LDLRAD2 FCHO1 COL16A1 RGS10 LST1

Column: cix506_suppl_supplementary_table_7_20170516.docx-0-Gene
Caption: Click here for additional data file
Genes (22): SMOC2 RANBP17 CD6 PRF1 CD247 ATP2A3 PTPN6 PTPN7 LTB TRAF3IP3 LST1 LSP1 ZNF217 RUNX3 KCNA4 PENK FCHO1 UBD PTPRCAP SLC7A7 HLA-DPA1 KCNIP4

Column: cix506_suppl_supplementary_table_2_20170516.docx-0-Genes
Caption: Click here for additional data file
Genes (44): ESRRA PPP2R2B B4GALT6 GATA4 SOCS1 GPD1 P2RY2 MYH6 ANGPT1 NCF1 POSTN NFATC2 IL18 HOPX CASP8 ATP2A2 PRKCB TNFAIP3 COL3A1 F2RL2 NPPA AIF1 RLN2 PIM1 ATP2A3 TGFBR2 RRAD STAT1 CCL5 RASL10B APOA1 PRKCQ CDC42 CAMK4 CNN1 ABRA ADRB1 CD74 C1QC PIK3CG NCF2 HOOK1 LEF1 COL1A2

Column: cix506_suppl_supplementary_table_8_20170516.docx-0-Genes
Caption: Click here for additional data file
Genes (12): KCNA4 RUNX3 CD6 SMOC2 PTPN7 PRF1 LSP1 TRAF3IP3 PENK PTPRCAP KCNIP4 HLA-DPA1
